Source: Rummagene, which extracts columns of genes from supplementary tables. Genes are given as human symbols even where the study used another organism, and not in the table's order.

Genes (37): AIM2 AKAP12 AMN BHMT C11orf21 CALHM1 CCR6 CD300LB CDKN1C CLDN20 CYP46A1 GATA3 IL32 ITGAL KDM2B MAFG MCAT MIDEAS NRBP2 P2RX1 PTPRCAP RAB26 RING1 SKI SNX20 SPI1 TAP1 TBXA2R TNF TNFSF13 TRAF7 TRIM31 TRPV4 UVSSA VGLL4 WBP1L WT1
Column: mmc2.xlsx-S9-Unnamed_7

Genes (21): ATG7 BIK CDC42BPB CYP17A1 EML1 GINS2 KCNQ1 LTB MAEA MMAB NKD1 PLEC PSMB9 RCN1 RER1 RNF34 SIRT7 TIAM2 TRIM40 TSPAN32 ZNF768
Column: mmc2.xlsx-S9-Unnamed_9

Genes (61): ACSL5 AHI1 ANKRD11 ATXN7 BIK CALHM1 CDC42BPB CLN6 CYP26B1 CYP2R1 DAW1 DCLK3 DHRS3 DNAAF5 DOK3 DSCC1 FAR1 FXN GNG12 GPR135 GSTM2 GTF3C6 GUCY2D HRH1 IGF2BP1 IL17RD KCNH8 KCNIP3 KCNQ2 KIRREL3 LCN6 LY96 MAP2K3 MIDEAS NOC2L NUP93 P2RX2 PAG1 PEAR1 PGAM2 PIK3IP1 PKLR PTK2B PYGM RNF168 RNF44 RNH1 SBNO2 SCN11A SERGEF SESN3 SKI SLITRK1 SNX20 TACC3 TAFA5 TIAM2 TNFRSF19 VGLL4 XYLT1 ZC3H3
Column: mmc2.xlsx-S12-Unnamed_4

Paper: PMC13693072
